Gene lists read by software from the paper's tables and supplementary files (Rummagene). Names were converted to human gene symbols, whatever the organism studied; row order is not kept.

Genes (36): CDHR1 MYO7A KCNJ13 PAX6 TEAD1 SDCCAG8 IFT172 RS1 ADGRV1 RP1 GUCY2D BBS7 ABCA4 PCARE CNGB1 CNGA1 PROM1 TTLL5 USH2A BBS2 AGBL5 PDE6C CRB1 NR2E3 AIPL1 RDH12 MKKS KCNV2 RPE65 RPGRIP1 OCA2 MERTK CNGB3 HESX1 SLC24A5 PCDH15
Column: AJMG-184-762-s002.docx-0-Gene
Caption: five families did not proceed with genetic testing due to the cost involved (Table **S1**)  TABLE S1 All demographic, clinical and genetic details from 74 consecutive families with inherited eye disease presenting to the ocular genetics service at Moorfields Eye Hospitals UAE between December 2017 and September 2019. Abbreviations: AD, autosomal dominant; AR, autosomal recessive; CRD, cone‐rod dystrophy; EORD, early onset retinal dystrophy; F, female; LCA, Leber congenital amaurosis; M, male; NPF, no primary finding; RP, retinitis pigmentosa; XL, X‐linked. †Variant(s) found but the diagnosis is unconfirmed. ‡Patient attended clinic with already established molecular diagnosis (genetic testing performed elsewhere)  Click here for additional data file

Genes (40): PAX6 ABCA4 CNGA3 NPHP4 TTLL5 MKKS IFT172 HESX1 KCNJ13 BBS2 RPGRIP1 SLC24A5 PROM1 PDE6C PCARE USH2A CDHR1 MYO7A RPE65 CNGB3 PCDH15 RHO MERTK KCNV2 RP1 CRB1 RDH12 TEAD1 CNGB1 OCA2 KIZ BBS7 ADGRV1 SDCCAG8 CNGA1 AIPL1 GUCY2D NR2E3 AGBL5 RS1
Column: AJMG-184-762-s001.docx-0-Gene
Caption: 1c. Sixty‐nine variants were identified in 40 genes associated with inherited eye diseases (Table **S2**)  TABLE S2 Each variant identified in this cohort is listed below according to the American College of Medical Genetics and Genomics (ACMG) 2015 criteria (Richards et al., 2015). Fourteen novel variants in twelve genes, with three large duplications or deletions in three genes, are depicted in bold. †Variant(s) found but the diagnosis remains unconfirmed  Click here for additional data file

Paper: PMC8432150
